Paper: PMC10245122 (part 3 of 4)
Gene lists read by software from the paper's tables and supplementary files (Rummagene). Names were converted to human gene symbols, whatever the organism studied; row order is not kept.

Column: mmc14.xlsx-Cons_PEIs_in_MAD_hg38-Table_S14_Species_conserved_and_human-specific_PEIs_of_each_adipose_tissue_across_three_mammals
Caption: Supplementary Table 14
Genes (2420): AAMP, AARD, ABCA1, ABCA3, ABCA5, ABCB8, ABHD16B, ABHD2, ABI1, ABL1, ABLIM1, ABLIM3, ABRAXAS2, ABTB2, ACADS, ACAP2, ACBD4, ACBD6, ACCSL, ACD, ACHE, ACIN1, ACKR3, ACSS2, ACTB, ACTG1, ACTL6A, ACTMAP, ACTN1, ACTN3, ACTN4, ACTR1A, ACVR1, ACVRL1, ACYP1, ADAM12, ADAM18, ADAM19, ADAMTS1, ADAMTS15, ADAMTS4, ADAMTS6, ADAMTS9, ADAMTSL2, ADCK2, ADCY5, ADCY6, ADCY7, ADD1, ADGRA2, ADGRB2, ADGRL1, ADIPOQ, ADM, ADPGK, ADPRH, ADRB2, ADRM1, ADSL, AFDN, AFF1, AFG2A, AGFG2, AGO2, AHCY, AHCYL1, AHCYL2, AHNAK, AIF1, AIP, AJUBA, AK1, AKAP12, AKAP8, AKAP8L, AKIP1, AKR1D1, ALDH1A3, ALDH3A1, ALDH4A1, ALG3, AMBP, AMHR2, AMIGO1, AMIGO3, AMOTL2, ANAPC13, ANAPC16, ANAPC7, ANGPTL1, ANGPTL2, ANKFY1, ANKRD1, ANKRD13B, ANKRD17, ANKRD39, ANKRD40CL, ANKRD44, ANKRD6, ANKS4B, ANKUB1, ANO6, ANTXR1, ANXA11, ANXA13, ANXA4, ANXA6, AOC2, AP1M2, AP2S1, AP3B1, AP3M2, AP4E1, AP5S1, APBB1IP, APBB2, APCDD1, APMAP, APOA2, APOH, APP, AQP5, AQP6, ARAP1, ARAP2, ARAP3, ARF6, ARFGAP2, ARFGAP3, ARFGEF2, ARFRP1, ARHGAP10, ARHGAP18, ARHGAP21, ARHGAP26, ARHGAP29, ARHGAP31, ARHGAP35, ARHGDIB, ARHGEF10L, ARHGEF12, ARHGEF17, ARHGEF18, ARHGEF19, ARHGEF28, ARHGEF37, ARID1A, ARID3A, ARID5B, ARL4C, ARL4D, ARL6IP4, ARMC12, ARMC2, ARPC3, ARPC5, ARPC5L, ARRB1, ARRB2, ARRDC2, ARRDC3, ARRDC5, ART3, ASAP2, ASAP3, ASCC1, ASCC2, ASIC1, ASIC3, ASIC4, ASS1, ATF3, ATF4, ATF7IP, ATG16L2, ATG5, ATG9B, ATL1, ATL2, ATOH8, ATP1A1, ATP23, ATP6V0D2, ATP6V1C2, ATPAF2, ATXN1, ATXN10, ATXN7L3, AUH, AVIL, AVPI1, AVPR1B, AXDND1, AXL, AZGP1, AZIN2, B3GALT6, B4GALNT4, B4GALT5, BAHD1, BAIAP2, BAIAP2L2, BAK1, BAMBI, BANF2, BCAR1, BCAR3, BCAS3, BCKDK, BCL2L14, BCL3, BCL6, BCL9L, BCO1, BCR, BECN1, BEST1, BEST2, BEST4, BHLHE40, BICRA, BLOC1S4, BMP10, BMP2K, BMP6, BMPR1A, BMPR2, BPHL, BRD9, BRF2, BRME1, BRSK1, BSCL2, BTBD16, BTBD17, BTG1, BTN1A1, C10orf105, C13orf42, C13orf46, C14orf119, C14orf39, C16orf78, C16orf90, C17orf107, C17orf78, C19orf12, C19orf18, C19orf81, C1QA, C1QC, C1QL4, C1QTNF12, C1orf105, C1orf162, C1orf21, C1orf216, C1orf232, C20orf144, C22orf23, C3orf18, C3orf49, C6orf136, C9, C9orf50, CA11, CA2, CABLES1, CABP1, CABP7, CACNA1D, CACNA1G, CACNA1I, CACNA2D2, CACNG7, CACTIN, CACYBP, CALCRL, CALD1, CALHM4, CALM1, CALM2, CALML4, CALML5, CAMK1D, CAMK1G, CAMK2G, CAMK2N1, CAP1, CAPG, CAPN11, CAPN7, CAPZB, CARM1, CARMIL2, CARMIL3, CASKIN2, CASP7, CASTOR1, CAV1, CAVIN1, CBL, CBLC, CBLN3, CBX2, CBX8, CC2D1A, CC2D2A, CCDC110, CCDC112, CCDC124, CCDC134, CCDC142, CCDC177, CCDC181, CCDC188, CCDC194, CCDC28A, CCDC40, CCDC42, CCDC60, CCDC8, CCDC80, CCDC85B, CCDC9, CCDC97, CCL17, CCL2, CCN2, CCN6, CCNB1IP1, CCND1, CCND3, CCNY, CCR5, CCS, CD164L2, CD28, CD34, CD3D, CD3G, CD4, CD40, CD5, CD79A, CD81, CD82, CD9, CDA, CDC16, CDC20B, CDC42BPG, CDC42EP1, CDC42EP2, CDH24, CDHR5, CDIPT, CDK18, CDK2AP1, CDK6, CDK7, CDKL3, CDKN1B, CDKN1C, CDKN2D, CDO1, CDPF1, CDRT4, CDS2, CDX1, CEBPA, CEBPB, CEBPD, CEBPG, CELSR1, CENATAC, CENPM, CENPT, CEP162, CEP350, CEP55, CEP57, CEP63, CEP76, CES5A, CFAP100, CFAP20, CFAP251, CFAP45, CFAP58, CFAP65, CFAP77, CFAP97, CFAP97D1, CFD, CFL2, CGAS, CH25H, CHCHD1, CHD1, CHD3, CHD7, CHD9, CHMP4A, CHMP4B, CHODL, CHRDL2, CHRM4, CHRNA2, CHRNB3, CHST11, CHST15, CHST3, CHSY1, CIAPIN1, CIBAR2, CILP, CIMIP6, CIPC, CISH, CITED2, CITED4, CIZ1, CLCN1, CLDN19, CLEC12B, CLEC1B, CLIC4, CLIC6, CLPX, CLRN3, CLUL1, CLVS1, CLXN, CMIP, CMSS1, CNDP2, CNIH3, CNNM2, CNOT10, CNPPD1, COL14A1, COL15A1, COL16A1, COL1A1, COL1A2, COL27A1, COL3A1, COL4A2, COL5A1, COL6A3, COMMD2, COMMD3, COPG1, COPS8, COPZ1, COQ9, CORO1C, CORO2B, COX19, COX4I1, CPEB4, CPED1, CPLANE2, CPN1, CPSF4L, CPVL, CRAMP1, CRAT, CREB3L1, CREB3L2, CREB3L4, CREBBP, CREBL2, CREM, CRIM1, CRISPLD2, CRLF1, CRTC2, CRY1, CRYZL1, CSF1, CSK, CSKMT, CSNK1A1, CSRNP1, CSTPP1, CTBP1, CTBP2, CTCFL, CTDSP1, CTDSP2, CTDSPL, CTHRC1, CTRC, CTSA, CTSC, CTTNBP2NL, CUEDC1, CUX1, CX3CR1, CXCL16, CXCL9, CXCR5, CXXC5, CYB561D1, CYB561D2, CYP1A1, CYP26B1, CYP2S1, CYP2U1, CYP2W1, CYRIA, CYTH3, DAB2, DACT1, DAO, DAPK1, DAPP1, DBNDD2, DCAF1, DCAF15, DCN, DDAH2, DDB2, DDIT4, DDR1, DDX20, DDX23, DDX25, DDX41, DDX54, DDX55, DDX56, DDX59, DEF6, DEFB124, DEGS2, DELE1, DENND2A, DENND2D, DENND4B, DEPTOR, DERL3, DES, DGKD, DHH, DHRS1, DHX16, DHX40, DHX8, DIAPH3, DIP2B, DIPK1A, DKK1, DLD, DLG1, DLL1, DLL4, DLX3, DLX4, DMAC1, DMAC2L, DMAP1, DMWD, DNAAF5, DNAJB2, DNAJC2, DNAJC22, DNAJC27, DNAL4, DNM2, DNM3, DNMBP, DNPEP, DOC2B, DOLK, DOP1A, DPCD, DPF2, DPF3, DPH1, DPH5, DPM2, DPY19L3, DRC10, DRC12, DSCC1, DTL, DTX1, DTX4, DUSP1, DUSP15, DUSP16, DUSP3, DUSP4, DUSP5, DUSP6, DUSP8, DYSF, E2F2, EBF1, EBF2, EBF3, ECE1, ECHDC3, ECM2, EDEM2, EDIL3, EEF1AKMT3, EEF1AKMT4, EEF1G, EEF2K, EEFSEC, EEIG1, EEPD1, EFCAB9, EFEMP2, EFNA2, EFTUD2, EGFR, EGR1, EHD1, EHD2, EIF1B, EIF2B2, EIF2B3, EIF4A1, EIF4G2, EIF4G3, ELANE, ELF3, ELFN1, ELK3, ELK4, ELL, ELMO2, ELN, ELOVL3, ELOVL5, ELP6, EMC4, EMC7, EMC8, EML1, EML6, EMP1, EMX2, ENAH, ENC1, ENDOU, ENDOV, ENGASE, ENO4, ENSA, ENTPD3, EP300, EPAS1, EPB41, EPB41L4A, EPB41L4B, EPC1, EPHA1, EPHA2, EPHB2, EPHB3, EPHX2, EPHX3, EPO, EPS8L3, ERC1, ERF, ERGIC1, ERN1, ERP27, ERRFI1, ESAM, ESPL1, ESRP2, ESYT1, ESYT2, ESYT3, ETHE1, ETS1, ETS2, ETV4, ETV6, EXOC3, EXOC7, EXOC8, EXOSC2, EXOSC4, EXOSC8, EXT1, EXTL1, F3, FAAP100, FAAP20, FABP5, FADD, FADS3, FAM110A, FAM110D, FAM117A, FAM120B, FAM131C, FAM13C, FAM171A1, FAM174B, FAM187A, FAM194C, FAM20A, FAM216A, FAM43A, FAM43B, FAM53B, FAM76B, FAM91A1, FANCI, FAS, FBN3, FBXL14, FBXL18, FBXL5, FBXL7, FBXO11, FBXO24, FBXO32, FBXO34, FBXO36, FBXO7, FCER1G, FCHSD2, FEM1C, FEN1, FERMT2, FES, FGD2, FGD6, FGF1, FGF18, FGF2, FGF8, FGF9, FGFR1, FGFR2, FGL1, FGR, FHAD1, FHOD3, FIBCD1, FIBP, FIGN, FILIP1, FKBP5, FKRP, FLI1, FLNB, FLT1, FMNL1, FMNL2, FMNL3, FMOD, FNBP1, FNBP1L, FNDC3B, FNDC5, FNIP1, FOS, FOSL2, FOXC1, FOXC2, FOXD2, FOXF1, FOXF2, FOXJ1, FOXK1, FOXL1, FOXO1, FOXP1, FOXS1, FPGS, FRMD8, FRS3, FSCN1, FSCN2, FST, FXYD6, FYN, FZD4, FZD5, G0S2, GAB2, GABRR3, GADD45A, GADD45B, GADD45G, GALNT16, GAREM2, GARIN4, GARNL3, GAS6, GAS7, GASK1B, GATA2, GATA6, GATAD2A, GATAD2B, GBF1, GBX2, GCK, GDF11, GDF7, GDPD5, GFAP, GFRAL, GGT7, GHRH, GHRHR, GID4, GIGYF1, GINS4, GIPC3, GJA1, GJA4, GJB3, GLG1, GLI1, GLIS2, GLRA1, GLRX3, GLTPD2, GLUL, GLYATL3, GMNN, GNA15, GNAI2, GNAQ, GNAT1, GNG3, GNMT, GNPDA1, GNPTAB, GOLGA5, GOLIM4, GOT1, GPAM, GPAT3, GPCPD1, GPR107, GPR142, GPR157, GPR162, GPR18, GPR3, GPR37L1, GPR61, GPR88, GPRC5B, GPRC5C, GPSM2, GPX1, GPX3, GPX4, GRAMD2B, GRAMD4, GRB2, GREB1, GRHL3, GRIN3B, GRK2, GRK3, GRN, GRXCR1, GSG1, GSK3B, GSS, GTF2A1, GTF2IRD1, GTF3C6, GTPBP2, GTSE1, GUCY1B1, GUCY2D, GUF1, GXYLT1, GYS2, GZF1, H6PD, HACD3, HAPLN2, HAS3, HBEGF, HCAR1, HCK, HCRTR1, HDAC7, HDDC2, HEATR3, HECTD3, HECTD4, HEG1, HEMK1, HES1, HES3, HEXB, HEY1, HEY2, HGH1, HIC1, HIF1A, HIGD1B, HINT3, HIP1, HIPK3, HK1, HKDC1, HLA-DMA, HLX, HMG20A, HMG20B, HMGA1, HMGN4, HNF1A, HNRNPD, HNRNPLL, HNRNPU, HNRNPUL1, HORMAD2, HOXA1, HOXA11, HOXA13, HOXA2, HOXA3, HOXA5, HOXA7, HOXB2, HOXB3, HOXB4, HOXB5, HOXB6, HOXB7, HOXB8, HOXB9, HOXC10, HOXC11, HOXC4, HOXC5, HOXC6, HOXC8, HOXC9, HOXD12, HOXD13, HOXD3, HOXD4, HOXD8, HOXD9, HPCAL1, HPS3, HS3ST6, HS6ST1, HSD11B1, HSD11B2, HSDL2, HSPA14, HSPA1L, HSPA8, HSPA9, HSPBP1, HSPG2, HTR3A, HTR7, HTRA1, HTRA3, HTRA4, HUNK, HYCC2, ICA1L, ICAM4, ICAM5, ID1, ID3, IER5, IER5L, IFIT5, IFNG, IFNK, IFNLR1, IFT140, IFT25, IFT38, IFT81, IGF1, IGF1R, IGF2, IGFBP2, IGFBP4, IGFBP6, IGFBP7, IGSF9, IHH, IKBKB, IKBKE, IL16, IL27, IL27RA, IL34, IL6, IL6ST, IL9, ILF2, INA, INHBB, INHBC, INHBE, INKA2, INPP5F, INPP5K, INS, INSIG1, INSR, INTS6, INTS7, IPO9, IQCH, IQCM, IQGAP1, IRAK2, IRF1, IRF2, IRF8, IRS1, ISCA2, ISCU, ITGA1, ITGA2, ITGA6, ITGA9, ITGB1, ITGB2, ITGB5, ITGB7, ITIH2, ITIH5, ITM2B, ITPK1, ITPKB, ITPKC, ITPRIP, ITPRIPL1, ITSN1, IZUMO1, JADE2, JAG1, JAK2, JAM3, JARID2, JDP2, JMJD1C, KANK2, KAT2B, KAT7, KATNAL1, KCNB1, KCNC1, KCNC4, KCNE3, KCNH2, KCNIP2, KCNJ11, KCNJ15, KCNJ2, KCNK17, KCNK5, KCNK7, KCNMA1, KCNN1, KCNN3, KCTD1, KCTD12, KCTD15, KDM2A, KDM7A, KHNYN, KIAA0319L, KICS2, KIF12, KIF13A, KIF13B, KIF25, KIF27, KIF3C, KIFC3, KIRREL1, KLF10, KLF11, KLF2, KLF3, KLF7, KLF9, KLHDC4, KLHDC8B, KLHDC9, KLHL28, KLHL3, KLHL35, KLHL36, KMT2C, KMT5A, KRAS, L2HGDH, LAMA4, LAMC1, LAMTOR1, LASP1, LBX1, LBX2, LDHD, LDLRAD2, LDLRAD4, LECT2, LEKR1, LGALS12, LGALS2, LGALS3BP, LGALS4, LGR4, LHFPL7, LIMA1, LIMCH1, LIMD1, LIPA, LIPC, LLGL2, LMBR1L, LMNA, LMNB1, LMNB2, LMOD1, LMTK1, LOC400499, LOXHD1, LPL, LRCH1, LRCH4, LRFN1, LRFN3, LRP1, LRP4, LRP5, LRRC1, LRRC20, LRRC32, LRRC42, LRRC51, LRRC8A, LRRC8C, LRRTM4, LSG1, LSM4, LTA, LTBP4, LTBR, LUM, LURAP1, LUZP1, LY6G5C, LYL1, LYRM1, LYSET, LYSMD3, LZTS2, MAB21L3, MAB21L4, MACF1, MACIR, MACO1, MACROD1, MAD2L1BP, MAFF, MAGI1, MAIP1, MAML2, MAML3, MAN1C1, MANBA, MANEA, MANF, MAP2K1, MAP2K6, MAP3K1, MAP3K14, MAP3K20, MAP3K5, MAP3K6, MAP3K8, MAP4K4, MAP4K5, MAP7D1, MAPK1, MAPK10, MAPK11, MAPK14, MAPKAPK3, MAPKBP1, MARCKS, MARVELD2, MAT2A, MATN1, MATN3, MB21D2, MBD2, MCL1, MCRIP1, MDFIC, MDP1, ME3, MECOM, MED11, MED13L, MED22, MED24, MEDAG, MEI1, MEIOB, MEIS1, MEIS2, MEOX1, MEOX2, MERTK, MESP1, MESP2, MET, METTL1, METTL16, MEX3A, MFAP5, MFGE8, MFHAS1, MFN1, MFSD12, MFSD6, MGAT5, MGAT5B, MGME1, MICAL2, MIDEAS, MILR1, MISP3, MITF, MKLN1, MLKL, MLXIP, MMAA, MMACHC, MMADHC, MMP14, MMP28, MMS19, MND1, MON1B, MORC2, MORN1, MORN3, MORN5, MOSMO, MR1, MRGPRF, MRPL18, MRPL33, MRPL4, MRPL52, MRPS15, MRPS18A, MRPS23, MRPS27, MRPS28, MRTFA, MSRB1, MST1R, MTARC2, MTCH1, MTCL1, MTCL2, MTERF3, MTFR1L, MTHFD1L, MTHFSD, MTIF2, MTMR12, MTO1, MTSS2, MVB12A, MVP, MXD1, MYBL1, MYBPC2, MYCL, MYG1, MYH10, MYH3, MYH9, MYL6, MYLK2, MYMK, MYO1C, MYO1D, MYO1E, MYO9A, MYOCD, MYOF, MYOZ1, MYOZ3, MYSM1, N4BP1, NAA15, NAA20, NAA25, NAA38, NAA40, NAB2, NABP2, NACC1, NADK, NANOS3, NAPG, NCALD, NCK1, NCOA7, NCR3, NDC1, NDRG1, NDRG4, NDUFA13, NDUFA6, NDUFA8, NDUFAB1, NDUFAF7, NDUFS2, NDUFS3, NDUFS7, NECTIN4, NEDD9, NEIL2, NEK2, NEK9, NELFCD, NENF, NEURL1B, NEURL2, NEURL3, NFAT5, NFATC1, NFATC2, NFE2L3, NFIA, NFIB, NFIC, NFIL3, NFIX, NFKB2, NFKBIA, NFKBIB, NFS1, NHEJ1, NHERF2, NHLH2, NIBAN1, NIBAN2, NICN1, NIFK, NIPAL3, NKTR, NKX3-2, NMB, NME1, NMRK1, NNAT, NOL11, NOP9, NOSIP, NOTCH3, NPAS1, NPC2, NPPC, NPR1, NPR2, NPTX1, NPW, NR1I3, NR2F1, NR4A1, NR4A2, NR6A1, NRP1, NSD3, NSFL1C, NSG2, NSMCE1, NTMT1, NTN4, NTNG2, NUAK1, NUDT19, NUDT6, NUFIP1, NUMA1, NUMB, NUP107, NUP188, NUP88, NUTF2, NXN, NXNL1, NXPH3, NYAP1, OBSL1, OGA, OGDH, OGFOD2, OGN, OLFM2, OLFML2A, OLFML2B, OMD, OPTC, OR13C8, OR2K2, OR3A1, ORAI3, ORC2, OSBPL9, OSCP1, OSM, OSR1, OSTF1, OTUB1, OTULINL, OXNAD1, P2RY2, P3H3, P3R3URF, PACC1, PACS1, PACSIN2, PADI1, PADI2, PAFAH1B2, PAFAH2, PALD1, PALM3, PALS1, PAPPA, PAPSS1, PAQR3, PARD6A, PARP2, PARVB, PCBP1, PCDH1, PCDH12, PCDHGA4, PCDHGB5, PCF11, PCGF1, PCK1, PCM1, PCMT1, PCNA, PCNX1, PCNX2, PCYT2, PDCD4, PDE1C, PDE5A, PDGFA, PDGFB, PDGFRA, PDGFRB, PDK2, PDK4, PDLIM2, PDLIM5, PDLIM7, PDS5B, PDYN, PDZD9, PECAM1, PELI1, PELO, PELP1, PEMT, PENK, PEX6, PFDN1, PFDN4, PFDN5, PGAP4, PHAF1, PHAX, PHF21B, PHLDA1, PHLDA2, PHLPP1, PHYHD1, PICALM, PICK1, PID1, PIEZO1, PIEZO2, PIF1, PIGC, PIGF, PIGT, PIGV, PIK3C2B, PIK3CB, PIK3IP1, PIK3R3, PIM1, PINK1, PINX1, PIP4K2C, PIP5KL1, PIRT, PITPNA, PITPNM2, PITRM1, PITX3, PIWIL1, PKDCC, PKIG, PKNOX1, PKNOX2, PLA2G2C, PLA2G2E, PLA2G4E, PLA2G6, PLAAT5, PLAGL2, PLAT, PLAU, PLB1, PLBD2, PLCD3, PLCG1, PLCG2, PLD2, PLEKHA6, PLEKHF1, PLEKHG6, PLEKHH3, PLK2, PLK3, PLPBP, PLPP5, PLVAP, PLXDC1, PLXDC2, PLXNA2, PLXND1, PMF1-BGLAP, PNKD, PNRC1, POC1A, POC1B, PODN, PODNL1, POFUT1, POFUT2, POFUT4, POLB, POLR1C, POLR2E, POLR2F, POLR3E, POLR3H, POMGNT1, POP1, POP4, POP5, POP7, POR, POSTN, POU2F3, PPA1, PPARD, PPARG, PPARGC1B, PPCDC, PPFIBP1, PPM1M, PPM1N, PPP1CB, PPP1R18, PPP1R1B, PPP1R21, PPP1R27, PPP1R3B, PPP1R3C, PPP2R1B, PPP2R5A, PPP2R5D, PPTC7, PRAME, PRCD, PRDM10, PRDM11, PRDM12, PRDM8, PREB, PRELP, PREP, PREX1, PREX2, PRF1, PRICKLE2, PRIM2, PRKAA1, PRKAR1B, PRKCA, PRKCE, PRKD2, PRMT9, PROSER1, PROX2, PRP4K, PRPF6, PRPH, PRPSAP1, PRR12, PRR7, PRRT3, PRSS48, PRSS56, PRSS58, PRTN3, PSD, PSD2, PSKH1, PSMA7, PSMA8, PSMB11, PSMC1, PSMC3IP, PSMD12, PSMD13, PSMD6, PSRC1, PTBP3, PTCD2, PTCD3, PTCH2, PTGER2, PTGER4, PTGS1, PTK2B, PTN, PTPA, PTPN1, PTPN13, PTPN2, PTPN9, PTPRE, PTPRG, PTPRN, PTRH1, PTRH2, PUM1, PURB, PUS3, PXN, PYGL, QNG1, QRFP, QRICH2, QRSL1, RAB10, RAB11FIP5, RAB14, RAB26, RAB27A, RAB30, RAB3IL1, RAB42, RABEP1, RAD1, RAD18, RAD52, RAD54L2, RAD9B, RAE1, RAI1, RALA, RALY, RAMP1, RAPGEF1, RAPGEF3, RARA, RASAL3, RASD1, RASGRF2, RASGRP1, RASIP1, RASSF1, RASSF4, RASSF5, RASSF8, RB1, RBBP9, RBFOX1, RBFOX2, RBM17, RBM19, RBM22, RBM38, RBM39, RBMS1, RBMS2, RBMS3, RBPJ, RBPJL, RBPMS, RBX1, RCAN1, RCC1, RCE1, RCSD1, RECQL5, REEP3, REM1, REN, RER1, RERE, RETREG2, RETREG3, REV3L, REX1BD, RFTN1, RFX5, RGCC, RGS16, RGS2, RGS3, RGS6, RGS7BP, RHBDF2, RHO, RHOB, RHOU, RIF1, RILP, RILPL1, RIMKLB, RIOX1, RITA1, RLF, RLN3, RNASE4, RNASEH2A, RNASEL, RNF114, RNF125, RNF14, RNF144A, RNF19B, RNF20, RNF212B, RNF222, RNF41, RNF7, RNH1, ROBO3, ROCK1, ROCK2, ROMO1, ROR1, RPA2, RPAIN, RPAP3, RPH3AL, RPL26L1, RPL28, RPL29, RPL31, RPL35, RPS23, RPS6KA2, RPS6KL1, RPUSD4, RRBP1, RRP1, RSL24D1, RSPH14, RSPH3, RSPH9, RTN4IP1, RTN4R, RTN4RL1, RTRAF, RTTN, RUNDC3A, RUSC2, RUVBL1, RXFP2, RXFP4, RXRA, RYR3, S100A10, S1PR1, S1PR4, SACK1F, SACM1L, SAE1, SAMD10, SAMD4A, SAMD5, SAMD8, SAMHD1, SAMSN1, SAP30, SAP30BP, SAPCD1, SAR1A, SART3, SAV1, SAXO4, SBF2, SBNO2, SCAF1, SCAF8, SCAP, SCARA5, SCARF1, SCD, SCGB1A1, SCN3A, SCNN1A, SCOC, SCRN2, SCT, SCUBE1, SCYL1, SDCBP2, SDF4, SEC14L1, SEC22C, SEC23B, SEC24B, SEMA4C, SEMA6B, SEMA7A, SENP8, SEPHS1, SEPTIN11, SEPTIN3, SEPTIN7, SERINC3, SERINC5, SERPIND1, SERPINE1, SERPINF1, SERTAD2, SERTAD4, SETBP1, SETD1B, SETD5, SF3A1, SFTA2, SFXN4, SGCA, SGF29, SGK1, SGO1, SH2B1, SH2B3, SH2D3C, SH2D6, SH2D7, SH3BP2, SH3PXD2A, SH3RF1, SHISA2, SHISA4, SHISA7, SHISA8, SHOC1, SHQ1, SIK2, SIK3, SIL1, SIPA1, SIRAL1, SIRT2, SIRT3, SIX2, SKAP2, SKI, SKIDA1, SKIL, SLC11A1, SLC16A10, SLC16A11, SLC16A12, SLC16A6, SLC16A8, SLC17A8, SLC22A23, SLC22A8, SLC24A1, SLC24A3, SLC25A16, SLC25A25, SLC25A3, SLC25A39, SLC25A45, SLC25A47, SLC26A8, SLC27A1, SLC27A3, SLC27A6, SLC29A1, SLC2A12, SLC2A13, SLC2A9, SLC34A1, SLC35B1, SLC35F6, SLC38A10, SLC38A2, SLC38A3, SLC39A1, SLC39A5, SLC3A2, SLC43A2, SLC44A3, SLC45A1, SLC4A9, SLC5A10, SLC60A2, SLC67A1, SLC6A6, SLC6A9, SLC7A10, SLC7A5, SLC7A7, SLC7A8, SLC8B1, SLC9A1, SLC9A8, SLC9C1, SLIT2, SLIT3, SLITRK3, SMAD3, SMAD5, SMAD6, SMAD7, SMARCC2, SMARCD1, SMC3, SMCO2, SMCO3, SMIM24, SMIM32, SMIM33, SMIM5, SMNDC1, SMOX, SMTN, SMTNL2, SMUG1, SMURF1, SNAI1, SNAI2, SNAPC1, SNAPC5, SNRNP200, SNRPA, SNTB2, SNU13, SNX18, SNX19, SNX33, SOAT2, SOCS1, SOCS3, SOCS5, SORBS1, SORBS3, SORT1, SOST, SP3, SP6, SP7, SPA17, SPAG6, SPARC, SPATA20, SPATA2L, SPATA3, SPATS2L, SPC24, SPCS3, SPEN, SPG7, SPINK4, SPIRE1, SPMAP2L, SPNS3, SPO11, SPOCD1, SPON1, SPOP, SPOUT1, SPPL3, SPR, SPRED2, SPRTN, SPRY1, SPRY4, SPRYD4, SPSB1, SPTBN1, SPTBN2, SRGAP1, SRGN, SRSF1, SRSF10, SRSF3, SRSF5, SRXN1, SS18L1, SSBP2, SSBP3, SSH1, SSH2, SSTR5, ST14, ST3GAL4, ST6GALNAC4, ST6GALNAC6, ST7L, STAG1, STARD10, STAT3, STAT6, STIM1, STK10, STK11, STK17A, STK38L, STOM, STPG1, STRN4, STX6, STXBP1, SUDS3, SUFU, SULF2, SUN2, SUSD6, SVEP1, SVIL, SWAP70, SYCN, SYDE1, SYN3, SYNE3, SYNM, SYNPO, SYT13, SYT16, SYT9, SYTL1, TAC1, TACR2, TACSTD2, TAF6L, TAF7, TAF8, TAGAP, TAGLN, TAMALIN, TANGO2, TAPT1, TARBP1, TAS2R16, TAS2R41, TAS2R42, TASOR, TATDN3, TBC1D2, TBC1D23, TBC1D2B, TBL1XR1, TBPL1, TBX2, TBX3, TCF12, TCF7L2, TCIM, TCP1, TCP11, TCTA, TEAD1, TEKT3, TELO2, TEPSIN, TERF2, TESK2, TET1, TEX2, TEX26, TEX264, TFAP2E, TFAP4, TG, TGFB1, TGFBR1, TGFBR2, TGFBR3, TGM2, THAP11, THBS1, THG1L, THOC1, THOC7, THRB, THYN1, TIGD3, TIGD7, TIMM17A, TIMP2, TIMP3, TIPARP, TIPE1, TIPE2, TIPIN, TKFC, TLDC2, TLE2, TLE6, TLN2, TLX1, TM4SF1, TM4SF4, TM4SF5, TM7SF3, TM9SF2, TMBIM1, TMED4, TMEM107, TMEM115, TMEM120A, TMEM120B, TMEM132A, TMEM134, TMEM135, TMEM144, TMEM17, TMEM170B, TMEM179B, TMEM181, TMEM184B, TMEM190, TMEM204, TMEM217B, TMEM223, TMEM238, TMEM242, TMEM247, TMEM253, TMEM259, TMEM270, TMEM51, TMEM54, TMEM59L, TMEM65, TMEM70, TMEM86A, TMEM88, TMEM92, TMEM94, TMEM98, TMOD2, TMPRSS13, TNFAIP3, TNFRSF13C, TNFRSF1A, TNFRSF1B, TNFSF13, TNFSF8, TNK2, TNNI2, TNP2, TNRC18, TNRC6B, TNRC6C, TNS4, TOE1, TOMM20, TOMM40L, TOMM6, TOP2A, TOR2A, TP53, TP53I11, TP53INP2, TP53TG5, TPD52L1, TPD52L2, TPX2, TRAF1, TRAF3IP2, TRAF5, TRAF7, TRAK1, TRAP1, TRAPPC3, TRAPPC9, TRDMT1, TRIB1, TRIM25, TRIM29, TRIM35, TRIM40, TRIM69, TRIM8, TRIO, TRIOBP, TRIP13, TRMT1, TRMT10A, TRMT11, TROAP, TRPC4AP, TRPM7, TSC22D4, TSEN2, TSEN54, TSFM, TSHZ3, TSKU, TSN, TSPAN1, TSPAN14, TSPAN18, TSPYL1, TSSK6, TTC9, TTPAL, TUBA4A, TUBG1, TUBGCP6, TUFM, TUFT1, TULP1, TUSC3, TWF2, TXN2, TXNRD1, TYRO3, TYW5, UBA5, UBA52, UBALD2, UBASH3B, UBE2B, UBE2D2, UBE2J1, UBE2K, UBE2S, UBE3D, UBE4A, UBL3, UBLCP1, UBTD1, UBXN1, UBXN10, UFSP1, UGCG, UHRF1, ULK4, UNC5B, UPK2, UPK3A, UQCC3, UQCR10, URB2, UROD, USE1, USP36, USP4, USP46, USP48, UST, UTP4, UTRN, UVRAG, UVSSA, VAMP1, VARS1, VAV2, VAV3, VAX1, VCL, VCPKMT, VEGFA, VEZF1, VEZT, VILL, VIM, VMO1, VMP1, VPS25, VPS26C, VPS35L, VSIG10L2, VSIR, VWA3A, VWA7, WARS1, WASF2, WBP4, WDFY2, WDFY3, WDHD1, WDR18, WDR26, WDR38, WDR59, WDR72, WDR73, WDR86, WFDC1, WFDC8, WFS1, WIF1, WIPI1, WNK1, WNK4, WNT11, WNT2B, WNT5A, WNT6, WNT7A, WNT7B, WRAP53, WTAP, WWC2, XBP1, XKR7, XPNPEP1, XTBD1, XXYLT1, XYLB, YAP1, YES1, YJU2B, YPEL2, YWHAH, ZBED2, ZBED5, ZBP1, ZBTB11, ZBTB16, ZBTB46, ZBTB48, ZBTB6, ZC2HC1C, ZC3H10, ZC3H4, ZCCHC24, ZCCHC8, ZDHHC1, ZDHHC18, ZEB1, ZFAND3, ZFAT, ZFP36L1, ZFP36L2, ZFPM1, ZFYVE27, ZGRF1, ZHX2, ZHX3, ZMAT2, ZMAT3, ZMAT5, ZMYND10, ZMYND15, ZNF219, ZNF263, ZNF326, ZNF366, ZNF385A, ZNF395, ZNF423, ZNF524, ZNF532, ZNF541, ZNF572, ZNF575, ZNF579, ZNF593, ZNF598, ZNF609, ZNF654, ZNF684, ZNF697, ZNF703, ZNF710, ZNF784, ZNRF1, ZNRF3, ZRANB3, ZSWIM4, ZSWIM6, ZSWIM8
